Paper: PMC10839011
Source: Rummagene, which extracts columns of genes from supplementary tables. Genes are given as human symbols even where the study used another organism, and not in the table's order.

Column: Table_2.xlsx-Tabelle1-Unnamed_1
Genes (16): ACTB, ADAM10, ADAM17, ADAM9, CD244, CD8A, GAPDH, IL15, MICA, MICB, MIF, MMP14, MMP9, TGFB1, ULBP1, ULBP3
